Paper: PMC10808239 (part 7 of 8)
Gene lists read by software from the paper's tables and supplementary files (Rummagene). Names were converted to human gene symbols, whatever the organism studied; row order is not kept.

Column: 42003_2024_5790_MOESM7_ESM.xlsx-1_Low_L81_specific_markers-gene
Genes (2477): PTH1R, TFDP1, OCIAD2, GOLM1, CHRDL2, DNAJC9, IFT22, ADAM9, SHISA9, LMAN1, WASHC4, UNC45A, ST3GAL4, SLC17A9, CDK6, PDGFRB, UBE2D1, MATN2, NXN, MT-ND5, TANK, PCLAF, GSTM3, TCN2, TP53I13, ZSCAN18, ACTN1, MLEC, AP1B1, POLR3GL, ADM, SAT1, NABP1, CD40, MATN3, SSPN, TNFAIP3, MYDGF, ZDHHC12, MIER1, NDUFA12, HLA-E, TK1, CEBPG, MRC1, RRM2, SNX2, PNPLA4, CKAP2L, MOB1A, DIAPH3, CD163, CTTN, EIF4EBP1, RAMP1, GZF1, TLR2, PSMB5, TMEM51, GAPDH, TMBIM4, FXYD1, PTPN22, SCAF4, GAS7, LY6E, FYN, TXNL4A, HLA-DQA1, COL8A2, CEMIP2, PGK1, PLEKHO2, CHSY3, SLC8B1, TTC32, GLA, ZBTB1, EPB41L2, MED10, HLTF, RHOB, EPB41L3, ROR2, MAN1A1, TNFRSF1B, SGK1, PIGT, SPCS1, EMB, TPX2, ZNF519, SMC2, DSE, GNG12, RUNX1, NDUFAF3, TMEM258, LHFPL6, CAPN2, TAGAP, SDE2, KRTCAP2, ANAPC15, CYBA, LCP2, PRICKLE1, PHACTR1, MFSD12, ZNF331, RAB3IL1, NUP214, SYT8, SPAG5, VAPB, RPL19, CTSB, CYTH1, DYNLT3, BNIP3, SELENOP, MID1IP1, FYB1, NECAP2, SLC44A2, TSPAN33, BUB1B, ANOS1, RBP4, ITGA5, OTOA, TAGLN2, SMAD5, FGFR2, B4GALT2, CHTF18, LSP1, ID3, RUVBL1, MKNK1, IFT57, TPRKB, CDH11, TMEM230, CHMP2A, PSMC3IP, PIGX, SDCBP, KIF4A, GRB2, TMEM107, CTPS1, OLFML2B, EPS8, BST2, SPRING1, KIF1B, AOPEP, BRIP1, HACD3, SRPX, NFATC1, MAGED2, COL12A1, TBL1XR1, FCGR3A, CCT3, MAF, PPP2R2A, CREB3L1, TFG, C1QL1, RFK, HSPB1, SUMO2, ZNF703, ZNF267, CARD16, PLAUR, RBM38, ABRACL, KANK2, ACYP1, CREB5, NFKBIZ, GMFG, STRN4, HABP4, RAB7A, STAB1, WTAP, MICOS10, LACTB, ALDH16A1, FGF7, CST3, NUFIP2, LTBP3, MAFB, FAM107B, ZWINT, LPP, CDKN1C, XRCC5, CA2, SERPINB9, SCRG1, ARL2, BNIP3L, FCGR1A, COA1, PAPSS1, RTKN, EGR1, PDK4, HLA-DPB1, PFKFB3, SLC38A10, CREB3L2, TOP2A, RABAC1, RPS24, FZD1, SDF2L1, CLPTM1L, PTPRE, TMEM50A, SCAMP2, WARS1, SRPX2, TSN, MDFI, MAD2L1, KIFAP3, CBX3, COX20, SKP1, MTDH, RPS10, PPP1R7, RAMP3, DNAJA2, ANAPC5, CYRIB, ZC3HAV1, RAB8B, MACF1, BCAT1, ICAM4, MND1, RNPS1, MALSU1, ARRB2, ATP5MC2, NUMB, SNRPN, PYCR3, AP2M1, DLX5, MAPRE1, SPI1, PCBP1, BAZ2B, EIF1B, SLC25A44, FNBP1, RAB11FIP4, ITGB2, HMGB3, RAB10, DDR2, RRBP1, DDX3X, UCP2, PIP4P1, EMILIN1, CENPQ, POLR2H, PSMB7, SERINC2, HAVCR2, ATIC, CD302, CANX, VKORC1, UQCR10, ACAN, SERPINB8, LIG1, GNS, STUB1, NR1D1, TRPV4, NCAPG2, IDI1, RAC2, BGN, TWF2, S100A16, HAX1, A1BG, CRIP2, RIN2, TNS3, CHAC1, EFHD2, PFN2, AIG1, TXNL1, VAMP8, TAX1BP1, SYNGR2, KBTBD8, CCM2, LDHA, ATP5F1C, SRP19, NCF1, SNRPE, TBC1D9, ATP6AP1, EMP1, P3H4, KCMF1, TUBA4A, SERPINH1, SMOX, EXOSC9, CIB1, SYNE1, ATP6V1B2, BFAR, SEC61G, SHC2, CMYA5, STOM, POGLUT3, SRSF11, ASPN, MRPL46, G0S2, HCFC1R1, EXOSC8, FILIP1L, GINM1, EIF4E, H1-4, CLIC3, AGAP3, NUDT1, PCMTD1, CYB5D1, MZT1, ETV3, CTSS, HSPG2, RP9, THOC7, ITM2C, PLEK, MCTP1, FBL, COMMD3, CA9, UGDH, TBCD, KNL1, TPP1, RPL39L, SNU13, RPS17, MAPKAPK2, ICMT, CKS1B, CAPZB, CD248, DEDD2, BCL2, IDH3A, GPNMB, SKIC8, ANAPC16, BRCA1, LAMB2, NPAS2, SCFD1, SYK, IRS2, COL27A1, IQGAP2, GJC1, NOL7, HAT1, SPTLC1, ZNF581, SIX2, ABL2, GSN, NFKB1, TUBB, PHLDA3, ENAH, CAVIN3, FBN1, DYNC2I2, SRP9, TFF3, ACTR3, BIRC3, HSD17B10, OSER1, PNO1, PPTC7, SPC25, KIF2C, CCND2, PPP3R1, RB1, C6orf62, SLC75A1, HLA-C, CD28, FLNA, HLA-B, SNRPC, CENPX, USE1, BRIX1, CHEK1, MMP9, NCEH1, PSAT1, NAA50, BIN1, ADAP2, CALD1, TMEM179B, SLC1A4, PTGER4, ZFAND2A, S100A13, CSGALNACT2, WWP1, IRX3, SNX7, FARSA, PDPN, COL16A1, RYK, EDEM1, MAD1L1, CREM, TAPBP, CA12, VDAC1, LGALS1, HAUS1, SLC1A3, NNMT, BSG, ATF4, ADAMTS1, TSPAN2, RBCK1, GLRX, FOXN3, PAG1, GPC6, SPCS2, PILRA, PCYOX1, DDT, PRKDC, STK39, KGD4, AMOTL2, DHPS, UBL3, PHB2, NAP1L1, HSPH1, WSB1, KIF5B, LAPTM4B, AFF3, MITF, STK17A, ENHO, ELF1, IRF8, SESN2, MYO6, CCN6, FMN1, ATAD2, CSE1L, LY86, HLA-DRB5, TOMM20, PARVA, GMPS, DCTN3, MT-ND3, NEU1, MNS1, FLRT2, MYL6B, PPDPF, PRDX4, TIMELESS, LY96, TUBG1, TMEM160, TFPT, ASAP1, KIF2A, KIF14, ARGLU1, NUPR2, KDELR3, FKBP2, PTPN1, SHTN1, GPSM1, ARPC5L, MAP2K3, ARHGEF10L, LPAR6, PLIN2, ARHGDIB, EIF4A2, RCN3, PPP3CA, MMP23B, MIA3, SCD, F13A1, GNG11, XYLT1, RPS19BP1, DESI1, SDC3, CLN8, PSMA7, FBXO5, NEBL, SH3BP5, CNIH1, ARMC10, RGS10, P4HB, EVI2A, LRIF1, AKR1B1, CCT7, RRAGC, CDKN2C, SLC43A2, RARS2, KAZALD1, FST, CEP295, DPM1, CORO1B, LRRC45, HMGB1, WDR41, VSIR, CLU, COL11A1, S100P, HOOK2, CAT, ADAM15, PHF19, CAPN6, GLIPR1, TP53BP2, COPZ1, MXRA8, CTNNAL1, GPN3, RAB34, CDC20, SEMA5A, RGS1, SAMSN1, FKBP10, DHRS3, HMGB2, BBX, ID1, PDCL3, ZDHHC4, FAM53C, ZNRD2, PLS3, LIMCH1, LOXL3, CCR1, SSRP1, SLC15A3, SRI, SPP1, TNFSF13B, NDUFAF8, AHNAK, COX7A1, COPZ2, TPR, TMEM9, TSC22D4, KIF23, P4HA1, TMSB10, FKBP7, CAVIN1, HPF1, PPIB, REL, PLXDC1, CD81, BBLN, DIXDC1, SPAG9, ACAP1, C2, CADM1, MAF1, SEC31A, MXRA5, CCND1, SMARCA1, RBPJ, LMF2, ARF4, IRF1, PRSS35, FRMD6, SERPINB1, LKAAEAR1, BCL2L12, LMCD1, S100A10, CFLAR, TARS1, MRE11, PCF11, NUDT8, TOMM22, CYP27A1, STK16, DENND4A, CAMTA1, RIC3, ANXA2, RGS2, GTSE1, SERBP1, ERG, MCOLN1, TMX1, CCDC50, RPL8, SYCP2, HNRNPR, USP9X, CFAP97, MAP7D1, RASAL2, DRAP1, PECAM1, TUBB2B, SSBP1, ARAP1, VASN, COL6A2, ENPP1, VEGFA, CYBRD1, PLEKHJ1, C1QC, TCTN1, C1orf162, MT-CYB, TRAPPC6A, EBP, APP, PARP14, LAIR1, SUMO3, GTF2F1, IGSF21, MRM2, ANKRD65, MAGOHB, PTBP1, MYOF, MRPL22, PTPRJ, CDC50A, COL11A2, ACER3, RNF114, COL6A1, NBL1, SLC35B2, NDUFB4, DPY30, CEP152, POLR2C, UBA2, SELENOM, CLEC2B, TSPAN14, CALCOCO2, ATP5IF1, MRPL50, LAMC1, DDX39A, MEST, WAS, CCT6A, GMNN, MX2, SHISA5, CD14, S100A4, GALNT10, SLC16A10, LARP6, SFPQ, KCNN4, GPX7, PRSS23, ITGA4, GALNT5, RNASEH2C, ARF1, ITGAM, SLC3A2, STAT5A, SNRPB, NBDY, CBR1, ZEB2, HTRA1, PEBP1, ZMAT2, PLIN3, CCL3L1, TAX1BP3, C1QTNF1, SAMHD1, PHACTR4, CDCA3, CDK4, SHCBP1, IRAK2, FADS3, CAPG, RUNX3, TPM4, COL4A2, H1-5, SLF1, EXOSC5, MMP19, AMD1, RAB21, USP1, GLT8D1, NDUFC2, GHITM, DECR1, SERTAD4, ACAT1, EEA1, LBH, IFI30, NCKAP1L, LUM, ATP5MF, NUP62, ST3GAL1, TIMP3, PLA2G15, ANKRD35, GCSH, NUCB1, WDR76, WASL, MCM10, FAM89B, PALLD, RCN1, ABI1, GATAD1, SDR16C5, SQOR, CHMP2B, GRN, TYROBP, ITGB5, GTF2H5, NOB1, TRIP11, VAV1, MSRB3, SPAG4, ATP2C1, VRK1, DYNC1H1, LMNB1, NUBP2, DYNLT2B, PARVG, TSR3, SLC11A2, DUSP5, ANLN, ARHGAP18, SIGLEC1, PA2G4, TNFSF15, NSMCE3, ANKRD36C, FMOD, KRT10, TMEM134, KIF11, CDKN1B, GRIN2C, FKBP15, ELOVL1, ITGA10, SAR1A, PRUNE2, TUBA1A, CENPF, MCM4, TBC1D14, IFT25, USP15, PRDX5, CENPU, RASSF5, GSPT1, MAPK13, GDF10, C1QTNF7, DGKZ, RASSF2, TIAL1, NPL, CHID1, FTH1, GNB1, BID, NRP1, COL5A1, EGFLAM, ATP6V1E1, RIT1, BAMBI, CYTL1, CFD, PPP1CC, MS4A7, IFI27, HMGCR, ISM1, STK26, NR4A2, ST8SIA4, PDGFB, PRXL2A, STARD3, DARS1, NPW, TTL, GNAQ, FAM162A, DUSP6, OSBPL1A, KRAS, HOXB2, MAP4K5, SMG1, GUK1, NFKB2, PLD3, USP38, TRMT112, NUDC, ANPEP, MS4A6A, CASP1, CD151, CSNK2A2, NCAPD3, IVNS1ABP, CDC42SE1, SLC2A3, C1orf21, SLC12A7, NCOA4, CDC6, DRAM1, CENPN, TWIST1, PDE4B, PENK, CTNNB1, CFAP36, PAQR4, MSN, FNDC1, COL18A1, COXFA4L3, RELB, DHFR, ISG15, CD53, TMEM97, GOPC, MELK, ATP6V1A, ACSL1, EXTL1, ENO2, TMEM123, HIF1A, SETBP1, HMGA1, EFEMP2, TMEM98, RPL9, CDC42EP1, NXT1, MAFG, ATP6V0D1, ERRFI1, GALNS, RPS3, ACP5, COPS9, GLRX5, TSPAN6, LTBP1, RNF113A, TUBA1C, TFEC, RIN3, MFHAS1, NKTR, SMOC2, FXYD6, STXBP6, PSD, ICAM1, TPRG1L, POLR1G, GNG2, EPYC, ESCO2, AKIRIN2, RUNX2, IBSP, H2AZ2, TCERG1, LIPA, COMP, THAP5, RETREG2, ODC1, GALK1, CCDC12, FCGR2B, HMGN1, RPL27A, PTPN6, CD300A, DIPK1C, BCL7C, ADSS1, MYO1F, BMP2, CTSH, ZNF367, RBM25, IDH1, TACC3, ITGB3BP, CFH, ME2, TRAF1, HYI, SF3B5, BLOC1S1, ACBD3, MGLL, SDHD, PBK, PRRX1, SMCO4, THBS2, SMOC1, C1QA, SCARB2, DLGAP5, SIRT7, GDF5, NRIP3, OMD, SNAPC5, SGO1, SLC39A4, OAS3, LDLRAD4, CBX5, COTL1, CNMD, PUF60, TOPBP1, MS4A4A, VDAC2, ATP6V0A1, ARHGAP45, CXCR4, SCIN, MFSD2A, PAICS, TPD52L2, ABLIM3, CDC45, SPHK1, RALGDS, PNISR, CSNK2A1, IMPA2, PLXND1, TXNIP, CLSPN, SNX9, CD68, ATG101, CYB5R4, MCM7, GATM, PPP1R12A, CREG1, LST1, PLAU, CD163L1, CD59, SNRPA, ANKRD36B, NDUFS7, RAD23A, MIS18BP1, CDT1, RASGEF1B, RPL23A, CSNK1A1, CSRNP1, DOCK4, FAP, PRKCSH, TMA7, HMGN3, PRKAR1A, ZNF503, CIRBP, PLXDC2, DNAJC15, HSD17B11, SMIM10L1, COL1A1, P3H1, MYL9, ADRM1, TMEM208, LGMN, MPC2, GCHFR, MXRA7, MCM3, MGP, PKM, TRIM4, RPS6, THEMIS2, ACTB, TUT7, LYRM1, STEAP3, LDHB, CDKN2AIP, AHR, OAF, FGL2, PIK3R1, BIN2, BRCA2, DUSP3, RNF181, LTAP1, IFITM2, ARPC5, SDS, RGS19, TIMM10, VCL, VCAM1, VIM, LPCAT1, SQSTM1, CD58, FEZ1, UBE2M, CAMK2D, SMAP2, GSTK1, COL1A2, FAM120AOS, ATP6V1C1, CCDC71L, CHLSN, VPS28, IL1R1, PKMYT1, MAP4, BRD2, CCDC85B, PNPLA8, KIF20B, SELENOF, GON7, DDX21, UBE2S, IFI27L2, FKBP3, DOCK10, SAP30, AKT1, NME3, RNPEPL1, WDR26, ATP13A3, POR, IFFO1, FAM114A1, CD74, CIAO2A, EIF3B, RNF7, FAT1, BIRC5, FDPS, IDH3B, PTPRC, C1S, YIPF5, LUZP1, DDX60L, KRT8, SNTA1, RFC3, CCDC32, CLEC7A, CCL4L2, COX7A2, SNAPC1, DTD1, ILK, PPT1, UNC5B, IFIH1, TNC, CCNB1, NAIP, CES2, UXT, DNAJC2, MATN4, POLD3, PSMD7, SEC24D, ZNF385B, ANKRD10, OAS1, FCGRT, GBP2, HLA-DMA, PLOD2, RNASEH1, CDC42BPA, PBX3, CMIP, M6PR, KIAA1217, CD99, OAT, FARSB, SOCS2, NUPR1, RAP2B, COL6A3, SLC12A5, THBS3, ZFYVE16, TPST1, ABHD12, DYNC2H1, TTC3, ZSWIM6, MRPL43, JDP2, PLEKHO1, SLTM, VASP, NIFK, FAM20C, ADAMTS4, CD4, RANBP2, CHKA, SIPA1L2, SMC4, CLEC18A, UBE2N, ARHGAP26, MXD4, AP2S1, NLRP1, GABARAPL2, FEN1, LRR1, ROBO1, SLC44A1, RIPOR1, SLC7A8, KYNU, LENG1, CLIC1, LPO, SURF1, HSPA1B, EIF4A3, SGTA, SELENOW, ARL3, PRRX2, SNAI1, CAV2, SLC39A6, RSRP1, TMEM63B, CYTH4, GJA1, AK2, HLA-DQB1, APOE, MFSD1, OGFR, LMNA, VEGFB, RPL6, GPRC5C, HCLS1, TNFAIP2, SWI5, B3GNT2, SH3PXD2A, ACBD6, KLF6, ESD, NFKBID, NR2F6, EZH2, FAU, MRPL41, JUNB, LONP1, RCC2, TLR4, MMP14, TMEM119, TIPE3, LIN7B, KDELR2, COX7A2L, ITM2A, RIPK2, TGFBR2, PPP1R1B, MPP1, SH3D19, PPP1R14C, NADK, MRC2, P3H3, CXCL8, CRTAC1, PSIP1, TAGLN, ALDOC, CDV3, MYO1D, PPIH, WFDC3, ID4, CHMP4A, GPR137B, ARL4D, ZWILCH, ATP1B3, TTC1, ZNF524, VCAN, TAB2, PDGFRL, BUD23, SMC1A, RAPGEF1, S100A11, HSCB, LAYN, H4C3, RPS4Y1, CHST7, CSDE1, RPL38, DPT, MPEG1, CD86, IL16, PPA1, KLHL6, COMMD4, RPL36AL, C1QB, ARHGEF2, CCDC80, APOC1, UBXN1, CD84, GPAA1, TMEM106C, PSMB1, TMED5, DUSP1, NRG2, LEPROT, ATP6V1H, FKBP14, ATL3, RECQL4, MAP1A, GK, BAZ1A, ADAM12, ECM2, CD93, ANGPTL2, ACADVL, APLP2, SUSD4, RBM22, ATP1A1, RRM1, TRMT1, TXNRD1, ATXN2L, QKI, CDK1, CCDC34, TRABD2B, RTN3, NUDT4, RHOG, CD9, PDGFA, NCF4, CENPK, EPC1, REV3L, TPGS2, MCM5, ADGRE5, ARL6IP5, PAIP1, CCND3, METTL26, SSR2, SNN, DOCK2, CHMP1B, MAGED1, RACGAP1, RIOK3, C1R, PPP1R3C, ECM1, RBM3, PSME2, IGFBP5, ARLN, PMAIP1, EHD4, SCPEP1, HSPB7, OLFML3, NLRP3, MCFD2, PRIM2, CBX1, LCN2, COL9A1, GALNT18, HSPA6, MIMS1, AURKA, NT5C, MGAT1, AKAP13, TMEM14B, FEM1B, FOSB, GGA1, KCTD12, EPHA3, CD109, CHST3, SNX3, CXCL1, CTSA, PLPP1, SULF2, PLAC9, CCDC124, TRIB3, TCEA3, SPC24, GAS2L3, ORMDL1, MRPL33, NDC80, TIGAR, BOD1L1, TUBB2A, PXMP2, MNDA, C5orf15, GNPDA1, POC1A, SPARC, SRSF10, VOPP1, HLA-F, MRPS26, SOD1, FAT3, VSIG4, ADAM10, RFLNA, TAOK3, TXN, IL1B, ARL8A, CXCL2, DGCR6L, ZNF292, CEP89, GADD45A, MCUR1, MKNK2, PI4K2A, PLEKHB2, SRGN, UBE2E3, RFC2, MYC, BUD31, ATP6V1F, EOLA1, STX3, YWHAH, MYO9B, SLC1A5, CCNH, MFAP2, SH2B3, PAPSS2, PDLIM5, EMC4, POLA1, ITGAE, LAMB1, USP53, PTPRD, CCSER2, CCL4, SF1, LPXN, PTPN18, NXF1, UBALD2, DLGAP4, CHIC2, ZFP36, PLA2G7, CPNE3, ARL5B, HPRT1, PAPPA, BOC, NOP16, AURKB, SGCD, SURF2, CDC34, KIFC1, MT-ND1, RAD51AP1, ZEB1, MGST2, CACNA2D4, EGFL7, STX4, SNX10, LRRC15, GPR108, RENBP, ARL4C, TES, APBB1IP, TPM2, MPDU1, STARD3NL, LILRB4, ANXA5, NPDC1, TNFRSF14, URI1, RNF213, RPL26L1, LGALS9, GOLM2, FAM111A, NFKBIA, RAB35, HNRNPA2B1, REEP3, HDAC2, P4HA3, CD44, RND3, ETV5, CDK14, TRIB1, ASAH1, TET2, IGSF6, USP12, DPCD, H2AZ1, TMPO, CHD2, ANKRD11, YTHDF3, TMEM238, GPT2, PLEKHM2, CCHCR1, MYBL2, CKAP2, BARD1, DESI2, BACH1, YBX1, WASF2, MASTL, PPP1CA, UBL5, ADCY3, HLA-DRB1, GRK2, MTHFD1, PAK1, MSRB2, MT-ATP6, DNAJA4, MIMS2, SLA, STXBP2, WWTR1, SGTB, RHOQ, SP110, B3GNT5, PLEKHA2, NUCLEOLIN, DNAJB9, STK24, CTSL, RTCB, XBP1, RPS29, PGAM2, CSRP2, EMILIN2, MMP13, CPAMD8, CZIB, ZFHX4, CEP170, SFRP4, GPRIN3, TTK, MGST3, KNSTRN, CHD1, GALNT1, EEF1D, CLCN7, ADA2, RBM47, DCN, EZR, SCP2, GNA13, FSCN1, CELF1, MDK, JAK1, TPRA1, OST4, CIAO2B, THBD, PIK3AP1, GNA15, H2AC20, PLEKHM1, RCN2, CILP, LAP3, TAMALIN, ERGIC3, PTAFR, FSTL3, TGOLN2, MAT2A, TPBG, NDRG1, DAPK1, ERI3, SLC39A7, NSD2, DEPP1, MMP24OS, RNASE1, UBAP1, CYBB, MATN1, CENPH, FAM111B, NT5C3A, IGFBP4, ZNF593, ERF, SLC39A13, FMNL1, C12orf57, ELN, SMC3, VAMP2, SNRPA1, USP36, MAPKAPK3, MYO1B, PLXNB2, RP2, ALAS1, UQCC4, VPS37B, NREP, GGA2, TIMP2, FGFR1, SLPI, PCNA, TMEM263, DNAJB2, COPS4, GPR34, PCSK2, KCNG1, FRZB, CSGALNACT1, RHOC, FOXP1, DKK3, IFI16, GOT1, IFI27L1, PEPD, RIF1, MMP2, B2M, MT-CO1, TRIM52, MMADHC, DRAM2, CUTC, HOMER3, MXD3, ELL2, LIX1, NARS1, TMEM70, ADK, EVI2B, UQCC2, VGLL4, EIF2S3, SPATA33, FANCI, PGM3, ATP6AP2, IFITM1, SERPINF1, EIF3J, SIPA1, IPMK, MPHOSPH10, LILRB5, ST3GAL6, FUOM, FBLN1, DAZAP2, CXCL14, BANP, FCHO2, LAT2, RNASET2, RANGAP1, FCGR2A, DOCK11, MPHOSPH9, ENO1, ZNF385A, PHYH, RNASEH2B, AMPD3, THBS1, NCAM1, FLOT1, RPUSD2, CD83, BMP7, MAP3K11, FADS1, GALNT15, PTTG1, ORC6, NSFL1C, OS9, TLE4, SAP18, RRAGD, DNTTIP2, LMNB2, CHD9, EMID1, HLA-DPA1, GMDS, PAWR, USP14, POLE, SOX4, ARF5, NRGN, NCAPH2, RNF187, GLDN, H1-1, PLOD3, HBEGF, GNPTAB, ASPM, DNAJC5, RNF24, HP1BP3, POU2F2, TRMT6, SYTL2, ORAI1, CCL28, TLN1, OGN, TMSB4X, TRIQK, CENPW, PRDM1, CPVL, TSPAN9, THAP7, ARL4A, TRIM56, PPIL3, BMP1, RAB2A, H2AC25, HILPDA, BICC1, AEBP1, SLC35E1, RPL29, C3AR1, NUSAP1, HCK, BTG1, KISS1R, SYF2, TAF7, GRINA, FCER1G, ATG3, ACTA2, DDX3Y, LASP1, REX1BD, PAFAH1B1, LYSMD2, CXCL16, LARP1, VPS36, DDX5, PLSCR1, DEGS1, CCNL1, RNASE6, ARL8B, N4BP2L1, AP2A2, DSP, TEX30, PPP1R10, BMP2K, DTWD1, AAMP, INHA, BCKDHB, MAP3K8, ENY2, DUSP4, NPEPL1, THRAP3, LARS1, TNFRSF1A, B4GALT7, NHERF2, IKBIP, PLAGL1, SLC27A5, RGS16, UBE2D2, ITGBL1, CYCS, PTTG1IP, ATRAID, GFPT2, CERCAM, GXYLT2, SAC3D1, PANK2, VAMP5, AIF1, DST, BEX4, MCM2, PLAAT3, CAP1, CHCHD10, SLC2A4RG, ALYREF, FOLR2, SUPT16H, BEX3, GGH, CPQ, PIMREG, LRPAP1, AP1S2, COL3A1, SPRED1, ADAMTS2, MLF1, BCL2A1, CD209, PRELP, LRRK1, TNNT3, GOLGA8A, IFNGR2, KLF3, CD63, LMO4, ATG12, TENT5A, NPC1, FBLN7, HNRNPH3, SENP6, HELZ, RPL34, GPR183, PTS, ISG20, COX8A, NENF, TNNT1, SH3GL1, GDF15, MOAP1, NR2F2, RAD21, SPG21, PPIC, FSTL1, PPFIBP1, TRPV2, DNTTIP1, RPL22L1, RFLNB, CISD2, LGALS3, CCL3, PER2, WFDC1, HNMT, GM2A, COPB2, BRI3, LGALS3BP, ITGA11, RNF149, CSPG4, CGAS, CORO1C, SH3GLB1, GASK1B, FPR3, KIAA0930, CDK2, FOXK2, ALOX5AP, ZC3H12C, SLC29A1, NBPF19, RPL15, PLOD1, CCN1, SHFL, ITSN2, MIA, SLC4A7, ATF5, FAM3C, PSMB6, MGAT4A, BLVRA, ABI3BP, FNIP2, LOXL1, HDDC2, TM9SF3, CEP15, HLA-DMB, ECT2, RC3H1, SEC23A, LCMT1, MSR1, ARCN1, GMPPB, TOB1, CYFIP1, PRC1, MARCKS, SNX18, TPD52L1, PICALM, TNF, CSF1R, CCNDBP1, TGFB1I1, TNFRSF18, EPHA2, STK40, TNFAIP8, NCF2, IL6R, NFE2L2, STX8, OSTM1, CDC42, BEND6, HCST, CD48, PDLIM7, OTUD1, HES4, CENPB, GCA, RASSF8, LSR, FRMD4A, ANKRD9, FAT4, FOXA3, SMDT1, E2F1, GAS6, CXCL3, FN1, FHL1, SLC37A2, GADD45G, EIF3D, TMEM45A, STK4, OXR1, TBPL1, NDN, FBXO32, LZTS1, FKBP11, EVA1B, PDGFC, FRMD4B, PCOLCE, TIMM8B, RAB5IF, IL18, CTTNBP2NL, CFAP20, HSPA9, ECRG4, DDIT4, PNP, TENT2, CCDC167, OLA1, ASPH, SERP1, NSMAF, RFC4, RPL5, DSEL, TBC1D2B, C11orf58, GINS2, PRPF6, LYZ, ISYNA1, DNAJB6, DDIT3, PTK7, MAOB, PRPSAP1, NTRK2, SIVA1, ANKH, TM4SF1, NDUFV2, KIF22, IMP3, TMEM273, NTMT1, TREM2, ERN1, RAB32, ZFAND5, GLUL, FERMT2, SWAP70, MED13, JARID2, COPRS, ILF2, GPSM2, LRRC25, FOS, TMCO1, PLEKHA5, ARID5B, CMTM6, MYO5A, LMO2, BAD, CD33, HMGXB4, RAB31, CNDP2, TTYH3, WNT5B, BHLHE41, OGFRL1, TNFAIP6, PGP, MALL, MEF2C, CTSF, MCRIP1, TRIM28, SOD3, DDX46, DSN1, TMED2, NCAPG, RAP1A, VPS25, GFPT1, ARHGAP11A, DNPEP, STK17B, BUB3, ING1, COL9A3, CNN3, GLT8D2, TMEM59, AHI1, KATNAL1, HAGH, KNTC1, RAB5C, CORO1A, SERPING1, FLNB, TGFA, SLC14A1, PTMA, NFKBIE, COX6A1, JUN, FCHSD2, TBXAS1, TPI1, NOTCH2, UAP1, EIF3H, CRLF1, DOCK8, CHML, EPSTI1, CYRIA, COL8A1, HM13, C21orf58, CRELD2, FAM174C, DLC1, CALM1, YBEY, ITGAX, SORBS2, PSRC1, CPE, SGPL1, TRPS1, SFRP2, RHBDF2, ID2, GPSM3, PPP1R18, SYNRG, TELO2, SEPHS1, LYSET, MTSS1, THAP2, ACTR10, ATP5PF, UBR5, DPP7, YWHAZ, NDUFC1, SCX, MT-CO3, ARID5A, NAPRT, VMO1, BLVRB, DAB2, MT-ND2, CELF2, SEC61B, CDK16, ARRDC1, BEX2, SRM, CDCA4, NUF2, AKR7A2, SOCS3, COL5A2, ASF1B, S100A9, RPS8, HNRNPDL, RAB20, URM1, RGL1, CLN5, PDLIM4, MRPL18, IFITM3, UQCRFS1, CTDSPL2, DTYMK, CLMP, COL14A1, KDM6B, CIT, CDKN3, OSTC, MFF, KPNA4, MCL1, COPS6, TMC6, CALR, SH3BGR, STX7, PYCR1, LIMA1, LOXL2, PPP1R15B, TPM1, PRADC1, ENG, MKI67, CDK2AP1, SHC1, PARVB, UBE2C, RAP1B, MBTPS1, SOD2, PTRHD1, CD47, PAM, DEPDC1, FERMT3, CUEDC2, LYN, RAB11FIP1, LCP1, COMMD6, ITPR2, CFAP298, MARVELD1, UBE2T, TGM2, TRIM38, ODF2L, SKA2, CCNB2, C1orf54, DDAH2, TMED1, DNAJA3, DCK, KRT18, HELLS, DOK2, DAD1, EPS8L2, DNM2, RGS3, RASSF3, ANTXR1, MIS18A, CCT4, TM2D3, MCM8, PSMA1, RAB18, MRFAP1, TRIM25, S100A1, IFIT2, CRIPT, GET1, CD37, CLIC4, PODNL1, ATP5F1A, SH3BGRL, TCF19, PLK3, MT-ND4, SRSF5, FAM229B, TRMT5, UNC93B1, PDLIM3, LMO7, NPC2, STAT3, HMMR, CKAP4, SPATS2L, CDCA5, ACTL6A, PARP1, ACOT7, FOXM1, FOSL2, STAU1, LAPTM5, SGO2, ZFYVE21, NOL3, HEXB, BUB1, RASSF4, TRA2B, FOXC1, AK6, MCM6, UBE2L6, NASP, OGFOD3, NFATC2, CCDC18, IL10RA, ABCC5, CENPM, DNAJB4, ATAD5, PLPP4, SLCO2B1, TCIRG1, ANKRD28, ARHGAP4, NRN1, CCNA2, EPDR1, AIDA, JTB, TP53RK, PPIF, BAZ1B, ARL1, TXNDC15, MRPL36, INPP5D, KCNAB2, DMXL2, SDC4, SDSL, C5AR1, CKLF, CTHRC1, HSPA5, ATF3, CORO7, CRISPLD1, NAP1L4, TYMP, CRYAB, PTMS, GLRX2, IARS1, PDGFRA, KLF2, TIMP1, RBL1, NFIX, TCF4, ASNS, INSIG1, KDM5B, LHFPL2, SGMS2, ATP5MC1, GSTA4, GREM1, IGF1, SLC7A7, CEP55, SDC2, LRP1, FOXD1, STK10, THBS4, PDLIM2, FES, SDHAF1, GSTO1, CALU, MIDN, SKA3, GASK1A, NCAPD2, ARPC1A, PKIG, RPS27, PDIA5, ITM2B, SLU7, ARF6, SLC39A8, TADA3, UCK1, GFER, FANCA, COL15A1, GALNT2, ABCA1, BASP1, CHADL, CRELD1, HPGDS, EHBP1L1, CASP4, IFT20, SEMA3C, MCRIP2, NACA, IFI6, TRIR, AMDHD2, TSLP, RAI14, CHAF1A, CCT2, COL9A2, UHRF1, PRNP, HLA-DRA, CDO1, BZW1, ZMAT3, SLC9A9, MTHFD2, CCL2, WDHD1, RASGRP3, CYSTM1, CNBP, SSR4, TUSC1, ZMYND8, EHD1, SNX6, P2RX7, ZBTB20, VILL, IFIT3, TXN2, BDH2, CTSZ, DUSP2, ACTR2, RSRC2, STMP1, STX11, RPL21, RILPL2, EIF5B, AUTS2

Column: 42003_2024_5790_MOESM7_ESM.xlsx-5_Med_L80_specific_markers-Unnamed_0
Genes (995): KLF4, HSPA9, MXRA8, HLA-A, CITED4, POLR2L, LTAP1, COL9A1, DCN, S100A6, PDPN, CEBPZOS, TPM3, PSAP, HMGN2, HILPDA, KLF9, RBIS, NNMT, RPS28, CEBPG, RHOC, SUPT4H1, UTP18, ELOC, RPS27L, CHPT1, CKAP4, PDAP1, COX7A1, COPRS, IMP3, NME4, RPL39, UBE2D2, CBX1, OAZ1, REX1BD, PSMB6, ANAPC11, ISG20, DSTN, TMED2, SLC27A2, FIS1, RPS27A, MACROD1, SRP68, PSMA7, VEGFA, NDUFB11, ACP1, GNPDA2, PYURF, SELENOH, FOXA3, NSMCE3, LRRC59, RFK, BTG3, COX14, PRDX5, PNRC1, SMIM5, APOD, RPL18A, ERGIC3, ATP6V0E1, TUBA1A, CDK2AP1, RAMP1, CDK4, WNT4, SELENOS, TGFBI, RTRAF, ATXN7L3B, WDR45B, SDC2, MICOS13, UBE2E1, GEM, H4C3, TXN, TUBA1B, AIMP1, SNRPD1, TENT5A, TMEM59, KLF10, GADD45GIP1, SOD1, GSTP1, TXNIP, ATP5PO, CLDND1, RPL7A, CTHRC1, FKBP8, CHMP2B, MRPS21, SRI, TMX1, RBM22, PSMD11, ALDOC, TAPBP, RNF7, NME1, EAPP, PRDX1, USP1, OSTF1, TMEM9, SNX6, CENPV, ANP32A, SMIM26, GSTO1, SOD2, MRPL17, MT1A, GNPDA1, CAMLG, CDK2AP2, ODC1, CALR, CYC1, HMGB1, CHID1, SLC25A37, CCN1, TAF10, TAGLN2, RPS24, RPL13A, FLOT1, FN1, MXRA7, CXCL14, ENO2, PELO, SNRPF, COL9A3, H1-0, BAX, SYNGR2, RPL35A, ATP1B1, H1-2, SERF2, LGALS3, SNAI2, MRPL57, RPS19BP1, ARF1, RCN1, PDIA4, PTRHD1, UFC1, SOCS3, HMGN1, ARF4, RHOA, HCFC1R1, MT1E, PSMB1, ALKBH5, ANXA1, COPZ2, SPARC, POLR2K, MT1M, WDR83OS, SMC3, FUNDC2, HSP90B1, HSPA5, ATP6V1E1, YWHAB, COMMD2, ENHO, GHITM, PRPSAP1, PSMD6, KIAA0040, NDUFB2, ATF3, PRDX4, SORD, PRELID1, RPS15, PDK4, PHPT1, PRMT1, CCDC59, M6PR, CPQ, RTL8A, GADD45A, TRMT112, CTSA, S100A1, ERH, DUSP1, HEBP2, NDUFB10, ACAP2, NUCKS1, NUDC, SH3BGR, RAB5IF, MRPL40, SRP9, DNAJC8, HLA-B, SCRG1, EIF3E, LAGE3, CIRSR, XBP1, CPNE3, OST4, MATN3, CIAO2B, TSPAN31, RPL10A, PCSK1N, UXT, ACTR10, KRT10, SUMO3, TSPAN6, TACSTD2, CSDE1, PTRH2, MT-ND1, CFL1, RPS14, COL11A1, HNRNPA1, SNRPN, GPR108, HEXIM1, TIMP4, DYNLT3, MRPL21, RGCC, EIF1, NAE1, AP2M1, TLE5, TYMP, PA2G4, CDKN2A, CBR1, NUTF2, ARL6IP5, H2AZ1, PNRC2, PNKD, EMC7, ANXA5, TUBB4B, SLC25A5, MRPL22, SNF8, HSPA1A, STUB1, HNRNPUL1, GPX3, SRP14, CCT7, POMP, NFE2L1, SNAPC1, NFIL3, PFN1, ATP6V0B, TIMMDC1, ADIRF, P4HB, PMEPA1, ANXA7, EIF4A2, DTD1, FMOD, APMAP, PBX3, LSM12, UQCC3, METTL5, SF3B5, MRPS7, AOPEP, IL17B, THOC7, SBDS, ERLEC1, UBE2B, SWI5, LSM7, ID1, TMX4, STRAP, MRPL20, RPS18, FGFBP2, COMT, PSMB2, TNFRSF12A, ADORA2B, CNPY2, SELENOT, FABP5, JPT1, ARL4A, MT-CO3, AEBP1, MRPS26, HACD2, MT1F, LSM3, PSMA3, MED10, SOX9, RCN2, PCOLCE2, LOX, RPRM, ARPC2, EEF1A1, CLTA, BLOC1S2, DNAJC19, TNFAIP2, TMEM9B, ACAN, FXYD3, TMEM11, KDELR3, RPL11, HSPB1, RANBP1, GRINA, OPTN, NFKBIA, RAN, MGP, SP100, NRP2, LRRC75A, PSMC1, CD24, P4HA1, MT1X, BBLN, PKM, RFTN2, EDIL3, C1S, MTPN, CDC26, CALM1, CSTB, NSFL1C, TMEM100, SLIRP, WASHC3, HSBP1, PUF60, GPRC5C, ATP5MC3, GLRX5, RBM8A, ZNHIT3, TRAPPC4, MRPL52, PHLDA3, S100B, NDUFAF2, FXYD1, SRSF7, BAG1, PFDN2, ITM2C, POLR2J, MATN1, S100A13, MCFD2, TSC22D3, MRPL33, KHDRBS1, IFITM3, MT1G, THRAP3, UQCR11, AP2S1, MRTO4, RHOD, RNF181, PPT1, RPL29, ERP29, GADD45B, SNRPE, PCNP, HNRNPH3, TIFA, DEPP1, CYSTM1, MCRIP1, RPN2, NDUFS4, BNIP3L, MIF, PRPF38B, SMDT1, PNO1, NOP10, MGAT4B, METAP2, HS3ST3B1, PFDN4, GDF15, C12orf57, ACTN4, LAMA4, BTG2, ERO1A, CA2, S100A11, PPIF, VBP1, RSL1D1, NSA2, MRPL51, CYCS, UQCRB, DGUOK, SQSTM1, NT5C3A, KRTCAP2, SLC14A1, AURKAIP1, UBB, RAB34, VDAC1, SERPINE2, BAG3, RACK1, MT2A, SESN1, EBNA1BP2, BSG, NDUFB5, PMP22, LAMP2, TERF2IP, PRRX1, NDUFA1, TIMP1, PDCD5, TUFM, ZFP36L2, PHLDA2, INSIG2, ANXA2, UQCRH, EIF5A, MT-CO1, ACBD3, SLC39A1, POLR2H, DRAP1, C1QL1, SKP1, NUCLEOLIN, ICAM1, RAD23A, HSPA6, NAA20, TFPT, COXFA4L2, SEC11A, DDIT3, ATF4, LIX1, VKORC1, RPL41, MATN4, ADPRS, LAMP1, DYNLL1, SNRPG, CHMP5, PGAM1, MGST3, RNF130, PRDX2, PSMD12, HSPB8, FKBP9, RPS17, PINK1, RP9, ATP6AP2, GUK1, H2AJ, CILP2, EIF5, VAPA, EIF4H, MICOS10, HPRT1, C1QTNF3, CEBPD, PPIG, FSTL3, SYF2, PSMG1, PCOLCE, NAP1L1, PHB1, MCRIP2, IER3IP1, HNRNPK, OCIAD2, TMED9, EBPL, BNIP3, TMEM14C, TUBA1C, NDUFB8, ARL1, UBE2I, CDC42, UBE2M, SERPINA1, EIF4EBP1, SSR2, GPX4, ATP6V1G1, SH3BGRL, OCIAD1, WTAP, MRFAP1, LARP6, ECRG4, GASK1A, NDUFA6, MDM2, RPL27A, ENSA, GCNT1, C9orf78, CCND1, METTL26, BUD31, RPL4, CTXND1, BZW1, MRPL32, BAALC, MEST, SMIM10, MIEN1, WFDC1, GCSH, SNORC, NFIC, CWC15, ENO1, COPE, CHADL, MRPL34, SSR4, CCPG1, TAF7, HAPLN1, ISCU, CTSD, RTF2, SPART, NDUFAB1, TXNL1, SNU13, NDUFA8, PPM1G, MARCKSL1, RAB5C, PRKRA, HES1, RHOB, PSMD9, TMEM205, RNF145, EEF2, PEBP1, SERP1, MORF4L2, SNRPB, EXOSC7, PSMB7, MT-ATP6, OSTC, COMMD6, CHAD, ZC3H15, ATP5ME, DCAF13, DPM3, PSME2, SSB, ECHS1, FAM13A, PHB2, CNBP, VIM, BTG1, BHLHE41, POLR1D, PSMD8, DNAJB9, SSR3, PSMD4, MTDH, VIT, ANGPTL4, PGK1, NR1H2, MAGOH, IGFBP7, HMGB2, GDF10, PGRMC1, TUBB2A, CHST11, PTGS2, YBX1, FGFR1OP2, SRSF3, RSL24D1, CIB1, ATRAID, APRT, SF3A3, ACTB, HNRNPD, VDAC2, COPS6, PTTG1IP, ANP32B, YWHAE, CANX, TMSB4X, C19orf53, TCEA1, HMOX1, CALM3, GET3, PPP1R1B, EEF1D, POLR2I, RRM2B, FXYD5, ADM, MAGED2, GNG5, RPL7L1, BLVRB, SAP18, TRIR, THAP7, C11orf58, SELENOM, EEF1B2, VPS29, RPS19, C1orf122, MALSU1, MYC, ECH1, SRRM1, CITED2, GTF2A2, MRPL9, ARPC4, TPI1, CLIC1, ARPC5, NARS1, ALYREF, PSMA1, AP3S1, MTHFS, RPS9, MYLK, EIF2S2, RNH1, PRSS23, MRPS23, CAPN6, SPINT2, MRPS18C, PSMA5, VAMP3, EIF3I, PSMC2, MRPL41, TOMM7, HINT1, SERTAD1, PIK3R1, EMP3, ZSWIM7, REXO2, COL9A2, YIF1A, DAD1, CNMD, FKBP5, CCT8, LAPTM4A, DDX39A, TOMM40, PPP1CB, NDUFB7, MAF, TBCA, MRPL54, ZNF706, PARL, FAM162A, NRN1, PPP1R14B, MYL6, SSPN, CFAP36, HSPA1B, EFHD1, MT-ND5, ITM2A, CRYAB, TMEM106C, MIA, ATP5MC2, CTSL, SDC4, LSP1, CSGALNACT1, SEC62, MMP2, PSMD3, NDUFC1, RPL10, ZFP36, OSBPL8, WBP2, MRPL27, TMED4, TOMM20, MORF4L1, CIRBP, SRSF9, EIF1AX, MT-CYB, ST3GAL4, SEC61G, PPIC, LDHA, NDUFS6, SET, CCNI, PTMA, HLA-C, ARHGDIA, GFOD1, RNF187, TMEM258, GNAI2, ARL6IP4, RPL18, RPS2, IK, BECN1, RILPL2, ATP5MJ, UBE2K, TSC22D1, SMIM7, ID3, COPS3, NDUFB4, ANGPTL2, TRIAP1, PPIB, DUSP14, SLC25A6, AARS1, IGFBP3, PLOD2, NUPR1, NDUFAF3, CAV1, PSMC5, SCAND1, CD9, PFKP, CD99, MIMS1, EIF3K, PIGP, CNIH4, B2M, ARLN, COMP, HAX1, DBI, ATP5MK, PSMC4, PHAX, SPOCK1, AGT, PSMD13, ADRM1, MT-CO2, TMBIM6, SEPHS2, NDRG2, MRPL49, PSME1, MT-ND4, BANF1, MT-ND3, H3-3B, HNRNPA3, COX17, CRTAP, XPOT, PSMA2, MAGED1, CHLSN, TMEM147, ARPC1A, RPL6, FRZB, TMEM179B, SSTR2, UFD1, TBCB, PENK, SARAF, SRSF5, COL10A1, NPC2, PSMB4, CDV3, SLC40A1, SLC25A3, PDIA3, ZFAND5, EIF6, PSMA4, MMP24OS, TSPAN3, MT-ND2, RAB1A, TSR2, BHLHE40, CLINT1, PDIA6, PSMD7, MRPS18B, CYTL1, ETFB, ATP5F1E, PRDX3, FTL, JTB, CHMP2A, ARRDC3, ARL4C, PSMB3, TUBB2B, RBX1, NIFK, NDUFA5, NDUFB9, MPHOSPH10, MT-ND4L, RAB7A, ATP5MC1, H1-10, POLR2C, PID1, RPSA, CMPK1, UBC, ZCRB1, ITM2B, YIPF5, PAIP2, MDH1, FOS, SNRPA1, BCCIP, ZPR1, SNRPB2, COPS9, FHL1, FIBIN, NDUFS5, C1D, PFN2, COMMD8, RAC1, CCT5, NDUFA11, SF3B6, RHEB, GAR1, MXI1, RPL23A, ZMAT2, CHRDL2, CHMP4B, ACTG1, MYL12A, CCN2, SELENOK, SPAG4, DPY30, COX5A, SSBP1, MYL12B, GLT8D2, KDELR2, MAP1LC3B, ZFYVE21, STOML2, PARK7, BEX3, EIF1B, KRR1, ALKBH7, DCLK1, SIVA1, ARL2, FXYD6, MESD, DNASE2, TIPARP, TALDO1, CLEC3A, CALM2, SSU72, TMCO1, APLP2, SEM1, LAMTOR5, RPLP0, ADH5, RPL37, NDUFB6, MYDGF, PCBP1, LAMTOR1, MRPS15, HNRNPC, TIMP3, NINJ1, ST13, IL1R1, TPM2, NDUFV2, TTC1, PDCD6, RPL34, EBAG9, UQCRFS1, NHP2, RPS7, VEGFB, BGN, COL12A1, ATP5F1B, GALE, CCDC124, BRI3, DARS1, GNAS, SLC3A2, EPYC, UBE2V2
